Paper: PMC7565833
Source: Rummagene, which extracts columns of genes from supplementary tables. Genes are given as human symbols even where the study used another organism, and not in the table's order.

Column: brainsci-10-00625.nxml--Genes_and_Syndromes_Recently_Linked_to_ACC
Genes (13): CPLANE1, ACTG1, SMARCB1, PIBF1, ZEB2, ALDH7A1, TEAD1, EARS2, FGFR3, DCC, NADK2, SLC12A6, EPG5
